Paper: PMC11752391
Gene lists read by software from the paper's tables and supplementary files (Rummagene). Names were converted to human gene symbols, whatever the organism studied; row order is not kept.

Column: Table2.xlsx-Table_S2-x
Genes (144): ABCB9 ADM2 ALDH18A1 ALDH1L2 APOBEC3B AURKA AURKB B4GALT2 BHLHA15 BHLHE41 BIRC5 BMP8B BUB1 BUB1B CAV1 CCDC167 CCNA2 CCNB1 CCNB2 CCNE1 CCNF CCR10 CDC20 CDC25A CDC45 CDC6 CDCA2 CDCA3 CDCA5 CDCA8 CDK1 CDKN3 CDT1 CENPA CENPH CENPM CENPS CEP55 CHAC2 CHAF1B CHEK1 CHPF DEPDC1B DERL3 DLGAP5 DNAJB11 DTL ELL2 ESPL1 EXO1 FOXM1 GARS1 GGH GINS1 GINS2 GLDC GPRC5D GTSE1 HID1 HJURP HMMR HSP90B1 ITM2C JCHAIN KCNN3 KIF18B KIF20A KIF2C KIF4A KIFC1 KLHL14 KPNA2 LAMA5 MANF MCM10 MCM2 MCM4 MCM6 MELK MGAT3 MIPEP MTHFD1L MYBL2 MZB1 NARS2 NCAPG NCAPH NEK2 NQO1 ORC1 PAICS PARM1 PCLAF PHGDH PIF1 PIM2 PKMYT1 PLEKHH3 POLQ POU2AF1 PSAT1 PTTG1 PYCR1 RAD51 RGS16 RRM2 SDC1 SEC11C SHCBP1 SKA1 SKA3 SLC35D4 SLC6A9 SLCO4A1 SPAG5 SPATS2 SPC24 STMN1 STT3A TCF19 TENT5C TICRR TMED10 TMEM97 TNFRSF13B TNFRSF17 TOP2A TOX2 TP73 TPX2 TRAIP TRIP13 TROAP TSHR TTK TXNDC11 TXNDC5 TYMS UAP1 UBE2T WFS1 XBP1 ZBTB32 ZWINT
